Paper: PMC5408021
Gene lists read by software from the paper's tables and supplementary files (Rummagene). Names were converted to human gene symbols, whatever the organism studied; row order is not kept.

Column: fmicb-08-00739.nxml--Gene_symbol
Caption: and identify the host proteins that interact with PA, A549 cells were infected with CK**1**  PA-host interacting proteins in human cells (selected proteins)eEF1A1NCLHSP90AB1HNRNPUTRIM21ACTN1eIF4A1ATRXCFL1TUBB2BIRF1PLA2G4BIL12RB2PRDX4RPL7ATP5A1ABCC11MYH10DAPK1CDKL5RANINHBBYBX1ANXA2NACC2ZNF280BTMEM51TCF20TMA7GAS7
Genes (28): ABCC11 ACTN1 ANXA2 ATP5F1A ATRX CDKL5 CFL1 DAPK1 GAS7 HNRNPU HSP90AB1 IL12RB2 INHBB IRF1 MYH10 NACC2 NUCLEOLIN PLA2G4B PRDX4 RAN RPL7 TCF20 TMA7 TMEM51 TRIM21 TUBB2B YBX1 ZNF280B

Column: Table4.XLSX-Sheet1-PA_binding_proteins_among_different_studies
Caption: host proteins with data from H1N1-Human study and H5N1-Chicken study respectively (Figure 6A; Table **S4**)  Click here for additional data file
Genes (230): ABCB1 ABCC11 ABO ACTA1 ACTA2 ACTG1 ACTN4 ADGRL2 AHR AKR1C3 ALDH18A1 ALDH1A1 ALDH2 ALDH3A1 ALPI AMZ2 ANKFY1 AP5Z1 APC ARFGAP2 ATG2B ATP5F1A ATRX AXDND1 BASP1 BDP1 CADPS2 CASP14 CAVIN1 CCAR1 CCDC57 CCN6 CCND1 CCNL2 CD82 CDKL5 CEP126 CEP290 CEP89 CFL1 CHD1 CIT CLVS1 COBLL1 COL28A1 CORO1C CPS1 CSTA CTSH DCLK1 DEFA1 DNAH6 DNAJC16 DNAJC5 DOP1A DSP DST DUSP3 EEF1A1 EEF2 EIF4A1 EPS8L1 FAF1 FANCA FRMD7 FSHB FSTL5 FUBP1 G6PD GABPB2 GALNT8 GAPDH GFAP GJA10 GPC1 GPCPD1 GRN H1-2 H1-5 H2AZ2 H2BC11 H2BC18 H3C1 H4C1 HECTD2 HEXB HLTF HNRNPA2B1 HNRNPC HRNR HSP90AA1 HSP90AB1 HSPA1A HSPA8 HSPB1 HSPD1 IBTK IFT54 IL12RB2 IQGAP1 IRAG1 IRF1 ITPRIPL1 KCNN4 KIF4B LAMB1 LDHA LHX9 LMTK2 LPIN2 LRRC49 MACF1 MAGEF1 MAL MMP2 MOS MYO15A NACC2 NEDD4L NEFH NHERF1 NPW NRK OBSCN PCM1 PCNX2 PDC PFN1 PGAP3 PHTF1 PIWIL1 PKP2 PLA2G4B PLEC PNCK PRDX1 PRDX4 PRKDC PSMD3 PTBP1 PTMA PTPMT1 PWP1 RACK1 RAD18 RAN RBMX RIMKLB RIMS1 RPL11 RPL12 RPL13 RPL15 RPL17 RPL18 RPL19 RPL23A RPL35 RPL35A RPL5 RPL7 RPL8 RPS11 RPS13 RPS14 RPS15A RPS16 RPS20 RPS3 RPS3A RPS4X RPS6 RSL1D1 RWDD2B S100A11 S100A8 S1PR5 SARM1 SAXO6 SEC31A SEC31B SETBP1 SFRP1 SHANK1 SHOC2 SIRT3 SLC25A5 SLC5A12 SLC9A1 SMG5 SNAPC4 SPAG17 SPECC1 STAG3 STMN1 STRIP2 TCF20 THOC7 TIPE1 TMA7 TMEM51 TMEM63A TNFRSF10D TNIK TNRC18 TRAK1 TRIM21 TRMT2B TSPAN6 TTC12 TTC28 TTC29 TTC39C TTN TUBA1A TUBB2B TXN UBC UFL1 UNC80 USP17L1 VASN VEPH1 VIM WIZ YBX1 ZC3H12C ZMYM4 ZNF280B ZNF66

Column: Table4.XLSX-Sheet1-Unnamed_1
Caption: host proteins with data from H1N1-Human study and H5N1-Chicken study respectively (Figure 6A; Table **S4**)  Click here for additional data file
Genes (119): ABCF2 AIFM1 AP3M1 AP3S1 ARCN1 ARF6 ARL1 ATP2A2 ATP5F1B ATP5F1C BDH1 CAND1 CAPN6 CCT5 CDK2 CLN6 COPA COPG1 CSE1L CTSZ DAD1 DDX6 DERL1 DPYSL3 DYNC1H1 DYNC1LI1 EIF2S3 EIF3A ELAVL1 EMC3 EPRS1 ERLIN2 FARSA FASTKD4 GCN1 GULP1 HNRNPM HNRNPU IPO5 IQGAP1 LIG1 LMNB2 MAP2K1 MAP2K2 MAP2K3 MCM3 MCM4 MCM5 MCM6 MGST1 MOCS3 MTHFD1 NAMPT NIPSNAP2 NPEPPS NPM1 NPM3 NSF NUBP2 NUP205 NUP93 OTUB1 PCNA PDIA6 PHB1 PHB2 PLK1 PPEF1 PPME1 PSMC1 PSMC2 PSMC5 PSMD2 PTPN2 PTPN9 PURB PYCR2 QSOX2 RAB10 RAB8A RARS1 RFC5 RPL18A RPL21 RPL26L1 RPN1 RPN2 RPS11 RPS15A RPS2 RPS24 RPS3 RPS3A RPS4X RPS6 RRBP1 SDR16C5 SEC61A1 SFXN3 SH3BP4 SLC25A1 SLC25A22 SLC25A3 SLC25A5 SMC1A SMC2 SMC3 SRPRB SSR3 TIMM23 TMEM33 TNPO3 TP53RK TRIP13 UQCRC2 VAC14 WARS1 XPO5 XPOT

Column: Table4.XLSX-Sheet1-Unnamed_2
Caption: host proteins with data from H1N1-Human study and H5N1-Chicken study respectively (Figure 6A; Table **S4**)  Click here for additional data file
Genes (297): ACTB ACTC1 AHNAK AIFM1 AIMP2 AKAP8 ALDH3A2 ALYREF ANXA2 ARF1 ARHGEF19 ATAD3A ATP5F1A ATP5F1C ATP5MK ATXN2L BAG2 BAG3 BAG5 BAG6 BTF3 C1QBP CALM2 CAV1 CAVIN1 CCDC25 CCT4 CCT5 CCT6A CCT7 CFAP20 CFL1 CHERP CLNS1A COMTD1 DDX21 DDX3X DDX3Y DDX5 DHX15 DHX38 DHX9 DNAJA1 DNAJA2 DNAJA3 DNAJB2 DNAJC7 DNMT1 DYNC2I1 E2F7 EEF1A1 EEF1B2 EEF1D EEF1G EEF2 EIF3C EIF3F EIF3M EIF4A1 EIF4B EIF4G1 ERH FAF2 FAU FLNA FLNC FRYL FXR1 G3BP2 GFPT2 GLYR1 GNAI2 GRSF1 H1-4 H1-5 H2AC13 HACD3 HNRNPA1 HNRNPA2B1 HNRNPC HNRNPDL HNRNPF HNRNPH1 HNRNPK HNRNPL HNRNPM HNRNPU HSBP1 HSP90AA1 HSP90AB1 HSPA1B HSPA2 HSPA5 HSPA8 HSPA9 HSPB1 HSPB8 HSPD1 HSPH1 ILF2 IMMT IQCB1 JAK1 KCMF1 KCTD5 KDELR2 KHDRBS1 KIF11 KPNB1 KRT18 KRT5 KRT8 LANCL2 LARP1 LEKR1 LMNA LMNB1 LUC7L3 MAP1B MAT2A MATR3 MLF2 MYL6 MYO1B NACA NAP1L1 NCOA5 NEDD8 NOC4L NONO NOP14 NPM1 NT5C2 NUCLEOLIN PABPC1 PFKFB3 PLEC POLR2H PPM1B PPP2R1A PPP2R2A PRAF2 PRDX1 PRMT5 PRPF19 PRPF31 PRPF8 PSMA4 PSMC1 PSMC2 PSMC3 PSMC4 PSMC5 PSMC6 PSMD1 PSMD11 PSMD12 PSMD13 PSMD14 PSMD2 PSMD3 PSMD4 PSMD6 PSMD7 PTBP1 RAN RASGRP4 RBBP7 RBBP8 RBM10 RBM17 RBM39 RBMX RIOK1 RPL10A RPL11 RPL12 RPL13 RPL13A RPL14 RPL15 RPL17 RPL18 RPL18A RPL19 RPL21 RPL22 RPL23 RPL23A RPL24 RPL26 RPL27 RPL27A RPL28 RPL3 RPL31 RPL34 RPL35A RPL36 RPL38 RPL4 RPL6 RPL7 RPL7A RPL8 RPLP0 RPLP1 RPLP2 RPN2 RPS10 RPS11 RPS12 RPS13 RPS14 RPS15 RPS15A RPS16 RPS17 RPS18 RPS19 RPS2 RPS20 RPS23 RPS24 RPS25 RPS26 RPS27 RPS27A RPS3 RPS3A RPS4X RPS5 RPS6 RPS7 RPS8 RPS9 RTRAF S100A10 SAMHD1 SCYL2 SEC61B SF3B1 SF3B2 SF3B3 SF3B4 SF3B6 SLC25A10 SLC25A11 SLC25A3 SLC25A5 SLC25A6 SLC2A12 SMC4 SNRNP200 SNRNP70 SNRPB2 SNRPD1 SNRPD2 SNRPD3 SPTAN1 SPTBN1 SQOR SRP14 SRSF1 SRSF3 SRSF6 SRSF7 SSB STAU1 STK38 STK38L STRBP STUB1 SYNCRIP THRAP3 TMCO1 TMEM33 TOMM40 TOP2A TRA2B TUBA1C TUBB TUBB3 TUBB4B TUBB6 TUFM TXN U2AF1 U2SURP UBR5 UQCR10 VCP VIM WDR77 XRCC5 YBX1 YWHAB

Column: Table4.XLSX-Sheet1-Unnamed_3
Caption: host proteins with data from H1N1-Human study and H5N1-Chicken study respectively (Figure 6A; Table **S4**)  Click here for additional data file
Genes (50): ANXA2 ATP5F1A CAVIN1 CFL1 EEF1A1 EEF2 EIF4A1 H1-5 HNRNPA2B1 HNRNPU HSP90AA1 HSP90AB1 HSPA8 HSPB1 HSPD1 NUCLEOLIN PRDX1 PSMD3 PTBP1 RAN RBMX RPL11 RPL12 RPL13 RPL15 RPL17 RPL18 RPL19 RPL23A RPL26 RPL28 RPL35A RPL7 RPL8 RPS11 RPS13 RPS14 RPS15A RPS16 RPS19 RPS20 RPS3 RPS3A RPS4X RPS6 SLC25A5 TUFM TXN VIM YBX1

Column: Table4.XLSX-Sheet1-Unnamed_4
Caption: host proteins with data from H1N1-Human study and H5N1-Chicken study respectively (Figure 6A; Table **S4**)  Click here for additional data file
Genes (22): ATP5F1C CCT5 HNRNPU NPM1 PSMC1 PSMC2 PSMC5 PSMD2 RPL18A RPL21 RPN2 RPS11 RPS15A RPS2 RPS24 RPS3 RPS3A RPS4X RPS6 SLC25A3 SLC25A5 TMEM33

Column: Table4.XLSX-Sheet1-Unnamed_5
Caption: host proteins with data from H1N1-Human study and H5N1-Chicken study respectively (Figure 6A; Table **S4**)  Click here for additional data file
Genes (10): HNRNPU IQGAP1 OTUB1 RPS11 RPS15A RPS3 RPS3A RPS4X RPS6 SLC25A5

Column: Table4.XLSX-Sheet1-Unnamed_6
Caption: host proteins with data from H1N1-Human study and H5N1-Chicken study respectively (Figure 6A; Table **S4**)  Click here for additional data file
Genes (8): HNRNPU RPS11 RPS15A RPS3 RPS3A RPS4X RPS6 SLC25A5

Column: Table1.XLSX-Sheet1-Unnamed_5
Caption: IgG. A detailed summary of these proteins were given in Table 1 and Table **S1**  Click here for additional data file
Genes (228): ABCB1 ABCC11 ABO ACTA1 ACTA2 ACTG1 ACTN4 ADGRL2 AHR AKR1C3 ALDH18A1 ALDH1A1 ALDH2 ALDH3A1 ALPI AMZ2 ANKFY1 AP5Z1 APC ARFGAP2 ATG2B ATP5F1A ATRX AXDND1 BASP1 BDP1 CADPS2 CASP14 CAVIN1 CCAR1 CCDC57 CCN6 CCND1 CCNL2 CD82 CDKL5 CEP126 CEP290 CEP89 CFL1 CHD1 CIT CLVS1 COBLL1 COL28A1 CORO1C CPS1 CSTA CTSH DCLK1 DEFA1 DNAH6 DNAJC16 DNAJC5 DOP1A DSP DST DUSP3 EEF1A1 EEF2 EIF4A1 EPS8L1 FAF1 FANCA FRMD7 FSHB FSTL5 FUBP1 G6PD GABPB2 GALNT8 GAPDH GFAP GJA10 GPC1 GPCPD1 GRN H1-2 H1-5 H2AZ2 H2BC11 H2BC18 H3C1 H4C1 HECTD2 HEXB HLTF HNRNPA2B1 HNRNPC HRNR HSP90AA1 HSP90AB1 HSPA1A HSPA8 HSPB1 HSPD1 IBTK IFT54 IL12RB2 IQGAP1 IRAG1 IRF1 ITPRIPL1 KCNN4 KIF4B LAMB1 LDHA LHX9 LMTK2 LPIN2 LRRC49 MACF1 MAGEF1 MAL MMP2 MOS MYO15A NACC2 NEDD4L NEFH NHERF1 NPW NRK OBSCN PCM1 PCNX2 PDC PFN1 PGAP3 PHTF1 PIWIL1 PKP2 PLA2G4B PLEC PNCK PRDX1 PRDX4 PRKDC PSMD3 PTBP1 PTMA PTPMT1 PWP1 RACK1 RAD18 RAN RBMX RIMKLB RIMS1 RPL11 RPL12 RPL13 RPL15 RPL17 RPL18 RPL19 RPL23A RPL35 RPL35A RPL5 RPL7 RPL8 RPS11 RPS13 RPS14 RPS15A RPS16 RPS20 RPS3 RPS3A RPS4X RPS6 RWDD2B S100A11 S100A8 S1PR5 SARM1 SAXO6 SEC31A SEC31B SETBP1 SFRP1 SHANK1 SHOC2 SIRT3 SLC25A5 SLC5A12 SLC9A1 SMG5 SNAPC4 SPAG17 SPECC1 STAG3 STMN1 STRIP2 TCF20 THOC7 TIPE1 TMA7 TMEM51 TMEM63A TNFRSF10D TNIK TNRC18 TRAK1 TRIM21 TRMT2B TSPAN6 TTC12 TTC28 TTC29 TTC39C TTN TUBA1A TUBB2B TXN UBC UFL1 UNC80 USP17L1 VASN VEPH1 VIM WIZ YBX1 ZC3H12C ZMYM4 ZNF280B
